Paper: PMC9509483
Gene lists read by software from the paper's tables and supplementary files (Rummagene). Names were converted to human gene symbols, whatever the organism studied; row order is not kept.

Column: ACER-46-1657-s001.docx-0-; ACER-46-1657.nxml--Gene
Caption: 1000 Genome data. These data agree with the FUMA analysis and appear in Table **S1**  Table S1  Click here for additional data file
Genes (9): APOE, ELOVL2, PPARA, FADS1, FADS3, ACOX1, GCKR, FADS2, ELOVL1
